Paper: PMC9312832
Gene lists read by software from the paper's tables and supplementary files (Rummagene). Names were converted to human gene symbols, whatever the organism studied; row order is not kept.

Column: fgene-13-874667.nxml--Gene
Caption: analysis. However, only six promising prognosis-related biomarkers were hub genes of the PPI network (**Table 1**)  Cox proportional hazard regression model for OS in patients with PAADITGA2COL1A2LAMC2ITGB6LAMB3LAMA3
Genes (6): ITGA2, COL1A2, LAMA3, LAMB3, ITGB6, LAMC2
